Source: Rummagene, which extracts columns of genes from supplementary tables. Genes are given as human symbols even where the study used another organism, and not in the table's order.

Genes (12): ANPEP, ALCAM, ITGB1, NT5E, VCAM1, CD36, THY1, SELE, CD44, PTPRC, CD34, MCAM
Column: v1.xml-Table_1-SurfaceMarkers

Paper: PMC5367967
